Paper: PMC13730249
Gene lists read by software from the paper's tables and supplementary files (Rummagene). Names were converted to human gene symbols, whatever the organism studied; row order is not kept.

Column: v1.xml-TABLE_4-Name_of_the_healthcare_facility; v1.xml-TABLE_5-Unnamed_0
Genes (8): C12orf57 C2 C3 C4A C5 C6 C7 C9
